Paper: PMC5884928
Gene lists read by software from the paper's tables and supplementary files (Rummagene). Names were converted to human gene symbols, whatever the organism studied; row order is not kept.

Column: fonc-08-00092.nxml--Members
Caption: in numerous disorders, including cancer, thereby influencing gene transcription and affecting normal cellular behavior (**1**)  Classification of histone deacetylases (HDACs) and the histone deacetylase inhibitors (HDACi) that target themHDAC1HDAC2HDAC3HDAC8HDAC4HDAC5HDAC7HDAC9HDAC6HDAC10SIRT1SIRT2SIRT3SIRT4SIRT5SIRT6SIRT7HDAC11
Genes (18): HDAC8, HDAC5, HDAC6, SIRT1, SIRT6, HDAC3, SIRT3, HDAC1, SIRT5, HDAC2, HDAC7, HDAC10, HDAC4, SIRT2, SIRT4, HDAC9, HDAC11, SIRT7
